Paper: PMC9618568 (part 5 of 47)
Source: Rummagene, which extracts columns of genes from supplementary tables. Genes are given as human symbols even where the study used another organism, and not in the table's order.

Column: 41467_2022_34255_MOESM9_ESM.xlsx-ENDO-gene
Caption: (Fig. 2b–d). The final snATAC-seq library contained a total of 128,008 peak regions among 50,98**6**  Supplementary Data 6
Genes (1556): AHNAK2, CCDC149, TPM3, GCLC, LARGE1, CLEC14A, SAMTOR, MT1M, CDH23, GATAD2A, CYS1, KIAA0513, SCARB1, ERC1, FBXL22, PRDM11, TMEM63B, SLC48A1, SMNDC1, TNPO3, MSI2, CHAF1B, HNRNPM, CACNA2D1, TMEM204, ZHX1-C8orf76, PRDM4, GRINA, CHAMP1, RAMP3, CLIC4, PLCB1, ADRM1, SNAPC2, PHYKPL, CLSTN1, RFX2, CAVIN2, EWSR1, PKN1, SYNPO, FGD5, EMSY, STARD13, IL1B, CD93, KIZ, ZNF395, ARHGEF10, LDHD, AMACR, TBC1D9, SCO2, CCND2, EPHA7, MECOM, SLC12A3, PIEZO1, CCN1, AKAP12, FOXO3, ABR, EPHB1, PITPNB, SH3RF3, SHANK3, EPRS1, ZDHHC14, PFKFB3, SLC43A2, RAET1E, DDIT4, FRMD3, SAMD4A, MCAM, SPSB1, AP2A2, FGR, TBX3, TAMALIN, FAM43A, KRT80, PKM, MARCKSL1, XIRP1, MACROD2, BCAS2, GIMAP4, CWH43, RAP1B, FUT8, MYOC, IQCJ-SCHIP1, NAT10, BIN1, SHCBP1, STAT2, PCDH7, TMEM184B, ZBTB16, RERE, MICALL2, EMP1, GATA6, MTUS1, EHBP1, RAPGEF3, CSRNP1, PEAK1, SLC43A3, GTF3C1, TMEM219, DOT1L, PPP1R18, UBTD1, IL6ST, CLU, PHF10, S100A11, FBXO16, CTDSP2, CEBPB, S100A2, EML1, GGN, EBF1, XRCC3, TBCB, KLF7, RALY, PRKD1, PDZD2, SORBS2, TACC2, PCK2, NR2F1, LIFR, RPL3, ZSCAN32, DYNC2I2, GLG1, HMGN2, CEP120, BTBD3, MYL12A, RASGRF2, PLAT, AK1, ASB4, FAS, CHD2, APOLD1, GNAT1, CUEDC1, PLXNB2, COL18A1, IRAK2, GPI, PKN3, AP3B1, SPHK2, EMP3, LMCD1, POLI, VASP, NNMT, HSF1, SIRT1, CIRBP, YPEL2, TBC1D16, RBMS3, HLA-A, ABCD3, RAB11FIP5, NQO1, RNF126, SPTBN1, APP, SAMD11, CLK2, HDAC10, THOC5, H3-3B, SRRM1, TAGLN2, HLA-DPB1, STPG4, HSPB8, PIDD1, PXMP2, RASSF4, ENDOD1, TENT5A, HDDC3, MYOF, HEY1, INTS6L, TMBIM1, TGFB2, HPD, SNX3, E2F1, FAM241A, DPM2, GRB10, CASK, STN1, RBM3, ESCO2, DCTN6, TBC1D10A, HIF3A, DVL1, SLC22A23, PML, ZNF253, COL4A1, PCBP3, CFDP1, ARID5A, CHST3, TVP23A, BCL3, RSBN1, SLC39A14, PLPP1, NFIA, TCTN1, DNAJB1, TRIM56, PTPN1, CALML6, NFIC, TOP6BL, ETS1, STPG1, B4GALT1, NFIB, ABI3, INHBB, DLC1, A4GALT, PLPP3, SLC49A3, ATP8B2, DORIP1, LAMTOR5, NIPAL2, SUPT5H, WASF3, DDO, CSNK1G2, PIERCE2, ADAM12, SYS1, GOLGA1, TRPT1, FGFR4, TRIM69, LTBP4, NCKIPSD, ERCC1, RAB28, CACYBP, OSMR, VPS26C, TVP23C-CDRT4, CAPN12, LLGL1, BMP1, VAMP5, IVD, ZNF584, SDK2, KIFBP, TIE1, SSBP3, HTATSF1, APOL3, FZD4, AP2S1, KCTD21, HIBCH, CROCC2, TMCC3, PPP2R1B, MAPK12, CTSL, FAM86B1, STX4, SIAH1, BST2, TTYH3, NUB1, CCDC97, CCDC61, EMB, FRMD8, ZC3H12A, BUB3, AASS, SH3PXD2B, THSD4, PRDM1, TNS3, SIN3B, ATG16L2, LRRC74A, RAB7A, SYNGAP1, ADORA2A, CFAP161, CNN2, SYN3, ZNF441, SMTN, PDE8A, SPRY4, NANOS3, SLC46A3, TSPAN14, WAPL, ZNF516, SNX2, TMEM45A, ZBTB7A, DENND6B, MEIS1, GOLPH3L, CDK2AP1, LPCAT4, ZNF639, SBF2, CREBL2, PGS1, ANKRD54, DBF4, ARRDC2, LRRC8A, SORBS1, HEPACAM, MDC1, ZNF366, SMIM13, DUSP1, SMIM3, ATOSB, THBS1, TCEA2, ANGPTL2, FMO3, CX3CL1, HOXD9, MINK1, ME3, CBX7, EPAS1, WWTR1, L3MBTL3, RALB, TMEM200B, LSM14A, CA4, TNFRSF10B, CMKLR1, PCCA, DOCK6, PTPN18, STAT5A, PRPS1, MTHFD1L, IGFBP3, ARIH1, HILPDA, BTRC, PHF19, THOP1, PUF60, QSER1, ARID1A, ADAMTS6, PBX1, ALAS1, USPL1, ADNP2, PRKCZ, FSTL3, ICAM2, RELL1, PSD4, BHLHE41, CTBP2, CHD9, PRKCE, PPFIBP1, PTPRB, NOL6, RAPGEF1, ASAP1, CCNY, CHRNE, PFN1, ALG14, EPHA4, ACOT7, BMP4, GSDMD, WBP2, TERF1, VWA8, MAP1A, LIPE, SLC16A7, FLNB, ABLIM1, NTMT1, FAM227B, HES7, KIF13A, SH2D3C, BBC3, SYP, IFFO2, LPIN3, VPS37B, SESN1, DHRS3, SERTAD1, JCAD, ANKRD50, ACKR3, PHC2, NR4A1, ZNF260, RNF122, WWOX, DENND6A, TRPC1, GNLY, TWF2, PREX2, TXNIP, ORAI2, FHL3, ACSL5, ST3GAL1, BTBD2, CDKL5, GLTPD2, H6PD, FAM78A, TMC8, SMAD6, TMEM17, LAYN, RARB, PEX5, TTF1, BACE2, SSBP2, SLC35F6, FOSL1, TRIM46, HUS1, ETV2, GSTO2, BMP2, TBC1D1, SLC17A5, CDC25A, NCOR2, ADAMTS3, SLC29A1, MT1E, WDR5B, UVSSA, SNAI2, ABCG1, CNDP1, MARK4, HLX, EHD4, VAT1, DIPK1A, RNH1, MAP2, VAC14, PACRG, GRHL3, DNAJC12, N4BP2L2, ATP6V0A1, CIDEA, JARID2, TMEM181, LONRF1, DLGAP1, BCR, SKIL, MICOS13, RASSF7, REEP3, FOXJ3, CHST2, PLIN2, HCST, TPCN2, TMTC1, LGALSL, NEURL1B, MARCHF5, NOS3, STK24, PRX, METAP1, HMG20A, PTPRG, H2BC11, SLC20A2, MYH9, LRCOL1, CEP83, RNF144A, FAM107B, CCDC85A, JDP2, PCDHGC3, KDM6B, KIRREL1, RUVBL1, ATR, ELK3, OTUB1, ST6GALNAC3, ATXN2L, FADD, ADAMTS10, SH3GL1, CINP, QTMAN, FXYD6, ARPC1B, NTHL1, POT1, XRCC5, SYVN1, P4HA2, USP13, ZNF184, APOA1, ARL4A, SIX5, NOVA2, SBNO2, PIP4K2B, TIPARP, MIDEAS, ST6GAL1, ZHX3, AKNA, ZNF512B, ZBTB47, GIMAP6, ZNF641, STOML1, MTMR11, ZBTB17, EAPP, TSPAN1, BCAS1, DIPK1B, SNN, UTRN, ZNF311, GMDS, BICD1, PLCG2, BOP1, ZFYVE28, ADAM22, TTLL1, MXD3, EPHA1, ZNF385A, MFSD6, LOXL2, HECA, ZNF497, ME2, BAIAP2, FNDC3A, BLTP1, NUMBL, ANKRD11, ITGA9, ZNF286A, MEIS2, BTNL9, QTRT2, NHSL1, IL6R, CRADD, SPAAR, RNF166, SPTBN5, TACC1, ARHGAP22, ZNRF3, CDC25C, ARHGAP25, SLCO3A1, SLC2A9, RUNX1T1, DUSP4, USP31, IFT88, ZBTB44, HSD11B1L, PDGFA, PXN, STC2, MAN2A2, DCAF17, LRRC20, SMCO4, PDK4, TSPAN12, DYNC2I1, EGFL7, ANKRD33B, ELF1, RP1L1, SPRYD3, RPH3AL, GRAMD4, MGLL, SYNE1, SCLY, SLC60A1, ARHGAP31, BOC, RILPL2, HOOK2, EVL, PSMA6, ZNF451, PLEC, NDE1, PPARG, CDIPT, TRIM5, LETMD1, DTX3L, KCNIP1, SKI, UQCC6, LPP, GPSM3, VMP1, MLLT1, BCAR1, P2RY8, RNF10, PECAM1, PEPD, TAF13, SLC44A1, DNAJB12, ERN1, EIF4G1, SLC26A2, DBI, CHFR, HSDL2, DOCK9, DCP1B, CASKIN2, TBC1D8, SH3BP4, CALCOCO2, RCAN2, TMEM14C, RASIP1, RARA, NSMCE1, RIMKLB, SLC25A25, INPP5D, CEP295NL, SRI, MYOM3, GSE1, ITPRIP, LRIF1, SCUBE1, GPRIN2, FAM174A, PRKCH, MPZL2, NIBAN2, ZMIZ1, SERPINB6, ARHGAP5, PMP22, FAAP100, RFESD, TMPO, PNP, SAPCD2, WWC3, RACK1, DENND4A, ASAP2, PTPRM, ID4, HSPA13, PPM1F, ANGPTL4, AFDN, SOS1, SOX7, HSPA1A, CDADC1, LSG1, STARD8, MCF2L, LRWD1, MAP2K7, PDXK, ELFN1, PRSS36, NALF1, RALGDS, LRRC32, KLF2, SOD2, AGFG2, BMF, BAALC, SEC14L5, PRKAB1, BCAT2, LYL1, SATB1, ARHGEF2, MIF4GD, VCF2, FGD4, LRRFIP1, AHI1, NHLRC3, CMTM8, BDH1, MSRB2, CCN2, SLC16A3, NFATC1, PIK3C2A, CACNA1C, ATAD2, HLA-DQB1, PAK4, FAM107A, PXYLP1, CAPG, ITGA1, HYAL2, LRP11, MRTFA, C11orf91, OGFRL1, ID1, EPHA2, PRC1, CCDC91, PLXND1, CDKN2D, IRX5, KANK3, BATF3, MED13L, BAP1, FAM234A, CHRM1, STEAP1B, ZNF691, ANP32A, FOXF1, KCNJ2, SWAP70, TTC28, CHLSN, NUP42, F8, RABL6, USP25, ELOVL3, PHYHIP, SERPINE1, HIPK2, NTNG2, MARCHF2, KHDC4, ITGA10, COL25A1, FRMD4A, MYADM, KDM3B, SPAG6, CD74, ASPSCR1, ATOH8, TRIP6, LYN, GALNT15, F12, RIN2, TTBK2, OSBPL1A, GLI3, NES, AJAP1, WNT5B, RHOU, GET4, TPCN1, KLC1, PHLDA3, SASH1, SNRPA1, TRAK1, CAVIN3, CDA, MAFK, SPNS2, CEP126, NHERF2, DPYSL2, CARD10, RGCC, IFITM3, ZNF438, PFKP, BAK1, SPARC, ZBTB4, AKR1B1, KLF4, DEFB115, ZNF790, C1QTNF5, ZNF532, KDR, NTN4, SCN4A, PALD1, TES, TSPAN9, TFE3, ATP11A, NUDC, IFT20, PALMD, ZFPM2, FAM167B, SPATS2L, DNMT3A, ARAP3, RTEL1, GYPC, BRWD3, INO80C, INSR, KMT2D, FBXO21, CWC15, PROS1, KITLG, ARL4C, TBC1D20, MAGIX, IKBKB, ZNF160, MACF1, TMEM121, TMEM255B, PRKCD, ZNF91, TP53RK, BAMBI, ERRFI1, ARFRP1, PANK1, RAB20, DRD3, CLDND1, TRAPPC2L, MROH6, KPNA2, CTIF, ERGIC1, PXDC1, KLF16, SPATA13, RPTOR, PIGU, KCTD2, TEX264, UBASH3B, DCAF7, RGS3, DPF3, CHD4, C9orf50, ID2, C1orf21, SPIDR, POMP, EPB41L2, DECR1, SOX17, BRF1, TMCC2, PDLIM1, TMEM11, MGST2, IGFBP7, HS3ST3B1, HEG1, NOL4L, PTK6, PRMT2IP, ING4, CYP4B1, CP, VWF, ZBTB7C, TGM2, WBP11, TEK, LTB4R, ZNF688, DENND3, MAP3K11, DLG5, SEMA3F, ZNF280D, TCIM, SHE, KIAA1671, RAMP2, FLI1, PITPNC1, CDC42EP4, MAN1A2, MSH2, ERI2, DAB2IP, PRICKLE1, MICAL3, TMEM234, ATP6V0D1, SGK1, SDCBP2, KLF9, CDK19, NBPF1, DUSP8, TAF1C, TCF4, KLF13, S1PR1, ASAH1, ITPR1, AMN1, PITPNM2, IFT52, IMPDH1, ERICH1, CMTM7, PELI1, UNC13B, PARP4, CYB561, NEK6, SLC25A51, KIF1A, CCDC7, TMEM134, CDC42BPB, HS1BP3, LNX1, SUSD1, NINJ2, MET, UNC5B, TMEM185B, SEMA3B, SOS2, TCF15, CTSZ, EGR3, TRIM44, SOCS3, DBN1, UFM1, PLEKHG1, EGLN2, CEP20, LYPD3, KRTCAP2, RIOK3, WDR37, EFEMP2, GPIHBP1, RPS16, PALM2AKAP2, SH2B3, SULF2, DAGLB, NDRG2, DOC2B, FKBP5, ANXA2, ATP8B1, NCOA7, NOSTRIN, ALS2CL, ABCA4, BHLHE40, MSN, EML2, MYLK, IRAK3, RBM38, MAST4, RAPGEF4, MALT1, RYK, SPRTN, PSEN2, ELAVL3, TBCD, GIMAP8, PTP4A3, ADAMTSL4, ENGASE, TMT1A, CADPS2, ABLIM2, CES2, ARRDC4, PIM3, HSF2BP, FAM13A, PIP5KL1, CHST1, SART3, SPRY2, KYAT1, NAV2, LRRC30, RNF144B, ADGRL2, MEIG1, ABTB2, TIGD2, FIS1, FSTL1, STAB1, TLR4, SLC2A13, AP1M1, SELENOS, TLR3, CALCRL, SSBP4, RAD23A, SNED1, RASA3, NOCT, MAMLD1, SLC12A8, FAM114A2, HLA-DQA1, F2RL3, BEGAIN, ADIRF, ADGRA2, PLXNA2, CA2, NANOS1, KLHL5, TSN, PPL, ZNF157, INAFM1, DENND2C, ZYX, SERTAD2, ATN1, STX6, IL13RA1, SNRPF, LMNA, AP1S2, CDK10, S100A6, RAI14, CCDC28B, HIVEP2, CPNE5, CALCOCO1, BBOX1, RHOG, ADGRB3, CORO1B, ZNF783, JAG2, ADGRG1, TMEM47, TBL1X, MT2A, TRIQK, SLC25A29, LIPA, REC8, GATA2, NPR1, TCIRG1, SLC22A5, CSF1, DEDD2, MRPL4, NTN1, HOXA3, POPDC2, PNKP, GLRX2, ZMYND8, PKDCC, TRABD, HLA-E, PPCDC, TTC7A, SMG6, SNRK, SEC23B, VPS13D, HIVEP3, PDLIM7, LIMD2, ACAP2, D2HGDH, FMNL3, BOK, SRSF7, SLC25A35, NDUFB10, PLEKHA2, SACK1D, ZNF521, NPY1R, PITPNM1, MRPS18A, DUSP7, MAPK10, PDE2A, SYNJ2, PLTP, DCHS1, HAUS3, KIFAP3, CSTF1, NINJ1, PPP1R27, KCNQ1, NDRG1, SPRED2, ZNF322, HLA-DOA, FBXL19, POLRMT, CCDC88C, KALRN, PHLDA2, CXCL17, AMOTL1, PRDM2, CIITA, LIAS, PLB1, RPL37A, IGF2BP2, AMPD2, GSN, KCNK7, CRACDL, ZNF471, ANKS1A, MINDY2, SFXN3, ENC1, ZEB2, BAHCC1, PLEKHA3, IQCC, SPHK1, DLL1, DOK6, ZNF704, EGFR, MYT1L, HIP1, LPAR5, MIS18BP1, NFATC2, PTK2, MKNK1, ARC, ABCC1, KL, CBR3, MEF2C, AMIGO2, PRKRIP1, MSX1, AMER3, FGFR1, SYTL1, CTNNBIP1, CGNL1, RBFOX2, RND3, FAM50B, ZNF624, PHF20, C11orf24, ZFHX3, EXD3, KANSL1, SETD1A, TRIB2, ST6GALNAC4, LGALS3, ZMYM2, SPG7, PRKAR1B, COL4A2, MBOAT1, ACTN1, NSMF, UNG, F11R, SMAD3, ALMS1, ANAPC16, NOTCH1, P2RY6, LDLRAD4, TOM1L2, SERTAD3, ALOX5, MEAK7, TMEM94, SRM, RCN3, EFNB2, KIF11, RNASEK, TCF7L1, GDF15, NACC2, RBMS2, RHOB, RBP5, IL1RAP, CNOT12, NUDT2, PHF20L1, DDAH1, CD9, DNAJC4, BTBD1, KLHL27, TMEM44, RMND5A, GBA1, MYBBP1A, AGRN, MALL, RTTN, ANKRD44, CTSB, MAN1B1, HSPB7, GRAMD1A, RESF1, COASY, P2RX7, PARP2, ARHGAP29, TOR4A, KMT5A, HES4, CFAP410, PCTP, ABHD16B, AFF1, HSP90AB1, GARRE1, CAPNS1, MYO5C, CCDC150, ZNF442, FAM110A, IFFO1, DTD2, LAMB1, PRR7, ELMO2, CCNH, GFOD2, GPD1L, CERS6, MT1X, TUBB3, CLEC1A, CDK6, TXN2, BMERB1, TBXA2R, VEGFC, ACADVL, TMEM97, ACVRL1, GPCPD1, PLIN3, SUSD6, STING1, CHN1, RIPOR1, NIT1, IQCE, FAM131C, HERPUD1, TP53INP2, ST6GALNAC6, GALE, PCSK5, XRCC1, EPHB4, LTB4R2, CMIP, RASSF8, SH3TC1, FNTB, ELL, IFNGR1, STK11, KLF3, SLC25A42, ATP9A, ERAP1, SPATA2, ENG, PPIF, IFITM1, GSG1, SLC50A1, IL17RC, PREX1, EPHX1, JUP, TNFRSF12A, FNDC11, RXFP2, ACTG1, LIMS2, SLCO2A1, SLC2A1, DENND4B, MAP3K6, CEP164, RPL27A, FOSL2, ZNF611, LIF, TBC1D23, KIAA1217, SPNS1, GALNT11, SREBF1, ERI1, CDK5RAP2, ODAD3, TPM4, WNT7A, CNNM4, RUSC2, SP4, SLC1A7, PCYT1A, MRPS31, PPP2R5C, CACNA2D4, TINAGL1, TRPM3, TK1, XAF1, PLXDC2, TMOD1, SLC12A9, C11orf96, NEURL3, EOGT, GNB1, MVD, DGKZ, MGAT1, PARVB, SH3BP2, DMTN, CHTF8, SLC45A4, RXRA, METRNL, PIAS1, PDGFB, FTH1, PRKD2, ADAMTSL2, C12orf76, BCL7C, A2M, ID3, MADCAM1, ALPL, PPP1R16B, HSPG2, HNRNPR, FAM89A, FARSB, SMCHD1, DNAJC21, PDGFRL, SEC14L1, MDK, CLDN15, SLC16A1, NEDD9, SH3TC2, GNAI2, SDE2, WBP1L, IRS1, STARD9, SLC7A1, TBC1D22A, ENTPD4, CRIP2, SH3BP5, CYBC1, EEIG1, SANBR, CDKL1, NTN5, ACSL3, FGF18, MARCHF3, PNRC1, SELENON, CDH5, NADSYN1, ZC3H12D, TOM1, JMJD8, APEH, FLT1, FGFRL1, MYO1B, CYP26B1, NXF1, SLC38A9, MYDGF, ZNF462, BTN2A1, TSPAN16, TMEM242, SIGIRR, BCL2L1, CBX5, MIER3, LIMK2, PRKCA, CCR7, BRD4, IRX3, UBN2, LRP5, CDC42EP1, PCDH17, ENPP2, ARHGAP23, TMEM144, FRS3, HRAS, SMAD9, PDSS2, MXD4, APPL1, CPSF3, SPINT2, COBL, TNS1, XXYLT1, VASH1, ZSWIM4, TRNAU1AP, PODXL, NDUFAF6, ABCC8, NUFIP1, SLC12A7, ITGB5, RAI1, TIMP2, GRK5, RNPEPL1, AGPAT2, EIF4ENIF1, TACC3, AIF1L, ODF2, PDLIM4, IP6K2, SGTA, LAMA5, IFITM2, RGL1, CFAP74, ZSCAN2, CPAMD8, GRAMD2B, TTC21A, KIF25, TSC22D3, TIMP3, FHDC1, EFCC1, CCDC83, LRRC8C, TRIM27, FYN, CLYBL

Column: 41467_2022_34255_MOESM9_ESM.xlsx-FIB-gene
Caption: (Fig. 2b–d). The final snATAC-seq library contained a total of 128,008 peak regions among 50,98**6**  Supplementary Data 6
Genes (1217): CWH43, PXDC1, TMEM170B, CUL7, TBC1D14, ZDHHC24, ZC3H12A, ZHX3, TULP1, NR2F2, PURG, RHOG, PDLIM2, MYOF, PHAF1, RAPGEF1, RAB11FIP5, SYNJ2, SLC25A3, PRKN, ANKRD54, ECE1, CLIP2, NOTCH1, PXMP2, RASL11B, ANAPC15, MSC, LMNA, USP4, ASAP1, MAP3K1, SMG6, CFAP410, CD68, AHNAK, SETBP1, MYLK, RASSF4, CRISPLD2, LRRC8D, COL18A1, PHYHIP, GAPDH, SAR1A, GNAS, TMEM204, PDGFRB, MRAS, SLTM, HSD17B14, FAM50B, ZMIZ1, ZNF225, EEIG2, STPG4, EIF2S2, DHX8, ARHGAP27, SRD5A1, SSBP3, PRPF38B, EGFLAM, IQSEC1, C11orf96, KIF22, OPA3, ZSWIM4, ZBTB16, ZFPM1, HMCN2, TIMM10B, ANXA8L1, FCHO2, MDK, YTHDC1, XIRP1, ARHGAP19, CHD2, SMAD3, SLC6A6, HDAC3, MYBBP1A, PANK1, SPATA33, RSPH1, TEF, MRC2, RAB3IL1, HIPK1, ACACB, NREP, DHDDS, NANOS3, TCF21, CCND2, TUBB6, IGFBP7, SHC3, KCNQ1, FMNL3, LMLN, DENND2B, MYH9, CSPG4, TXN2, SLX9, MEIS2, NPRL3, ARID5A, RHOBTB2, ADAMTS5, LRRC8C, CLP1, MERTK, TRPC4AP, APLP2, PPCDC, CSTF3, TBX2, PURB, NR4A3, CHST3, CHAMP1, TMEM184A, MTHFD2, H2AC12, CCR7, GIPC1, GTF3A, CYS1, KLHL22, ARHGAP12, TTLL5, TNXB, TIMP2, NIBAN2, BICDL1, SLC2A13, IK, HEYL, POFUT1, XXYLT1, TMTC1, GSE1, FOXO3, PHLDA3, NHEJ1, GAK, EGFR, BCAR3, PRMT9, BAIAP2, SSH1, ELL2, CTIF, ZNF451, SERPINB1, TCF25, MAPK14, STOML1, COQ10A, PIP4K2A, PIK3R1, ZBTB47, VMP1, UTP11, CDH23, JAK3, NAPG, G6PC3, PALM2AKAP2, XPO6, RNF114, RXRA, NUAK2, FOS, SELENOT, COL7A1, TENM4, BICC1, CRYGN, SOCS2, PACSIN3, ZNF704, LRCH1, CATSPERZ, DEPDC1, QSOX1, SARDH, MPP2, MMP19, BAHCC1, COA1, F10, MID1IP1, CLDND1, XPNPEP1, TMBIM4, ZBTB20, YWHAB, CSNK1E, FES, SMPD3, BAG2, KLF16, ANAPC16, LPCAT1, JMJD8, BCR, SCO2, CDC20, CCNL2, ARHGAP17, GYPC, ADHFE1, CAMK2G, ODAD3, MAPK11, ABI2, GRIK4, SETD9, PRPS1, ITGA6, ERH, ZBTB17, PIP5K1A, NAF1, PMEPA1, C1R, PPP1R18, PTGIR, RNF212, LAMB2, ANGPTL2, TBC1D8, CRIPT, ALDH8A1, SPTBN4, DPY19L4, GATA3, GCC2, SYN3, CDC25C, UTP14A, TRIM29, CNTNAP1, EMB, FANCC, GATAD2B, HSPG2, AQP3, NHLRC3, NR4A1, ACTA2, FEM1A, ABCC5, HAGHL, FMNL2, SH3TC1, ACTR5, BMP2, ADTRP, SUPT16H, VARS1, BTBD2, AXL, GTSE1, AHDC1, MAP4K2, DNAJC12, MIMS2, ST3GAL1, GPRC5A, RFX2, PXYLP1, GMCL1, ABCA4, CXCR5, DARS1, CBFA2T2, LGALSL, UBASH3B, PLA2G6, ARFRP1, CSRNP2, ERO1B, RASGEF1B, FUBP1, LARP6, SYNE2, MED24, SKP2, GDNF, TOR2A, ADAMTS15, PCDH9, LOXL2, CPEB2, RALGAPB, ADAMTS2, BCL3, CCDC85C, BTG1, MECOM, COBLL1, FNDC3B, RBMS3, TBC1D15, RPH3AL, CHMP4B, SUFU, TDRD3, PROSER2, COL4A2, ZNF692, MTMR3, SH3PXD2B, GDF7, COTL1, RAB18, AMACR, WHRN, PNISR, MAK, SERPINE1, AGTPBP1, TFAM, PLCL1, KLF10, FXYD1, FRAS1, SNX21, LIFR, IFI16, LRFN3, PDLIM1, EIF1, MAP4K4, PHLPP1, ZNF548, MVD, WDR1, CITED2, CDH11, DHRS7, TP53INP1, CACYBP, ARL4C, PTPRK, PSMB9, ATP2B4, ACADSB, LDB2, H6PD, PLB1, RCAN2, RAMP1, TMEM183A, CFAP100, COX5A, ITPRIP, TNK2, MFF, RGCC, NCOR2, COQ7, EXTL3, DBN1, TNS1, SUSD1, ZDHHC7, ABL1, TRIM46, PLSCR1, CCND3, PHLDA1, FOSL1, HOXD8, SERPINH1, PXDN, MCAM, KDM6A, BIRC2, IRX3, KLF15, RUSC2, EFEMP2, SBNO2, CLMN, RNLS, TREH, TRIM23, EYA4, FAM135A, ALKBH3, CDC25B, ACOT7, MAFK, VCAN, MAEA, ZNF280D, UNG, P4HA2, SPIDR, ZNF25, CREB3L4, ARHGAP26, SMC5, EBAG9, RPS3A, ADGRL2, GNAO1, CFAP210, BORCS8-MEF2B, DPYSL2, LIF, B9D2, UFSP2, KCNJ2, ZEB1, INTS4, PRELP, CDC50A, ADCY5, RALGDS, IL1R1, FRYL, DAB2, SELENOO, TNFAIP2, PPP1CB, PRPF40B, FOXN2, KLHL18, MED15, IQSEC3, FOXC1, FHL3, LMO4, ELL, NFKBIB, VPS50, PRCD, TRIQK, PFKP, NUAK1, TBCB, EPHB3, SLC1A1, SAC3D1, HSPA13, PRDM11, GNG7, IL40, PHF19, KAZN, SH2D5, ROPN1, GHR, PACSIN2, GLI2, LCAT, FOXD2, PPP1R3C, ACD, ZNF763, YPEL1, ARID1A, CAPN5, TRIM62, MROH2B, MCU, METTL16, MICALL2, NUCB1, BMPR1A, NRGN, HOXA11, WDR13, NPR3, ATP1B3, MAP3K11, WDR82, PDE1B, YJU2B, TP53I11, PPM1A, SGIP1, DNM1L, SORT1, PTPA, TBC1D1, NCAPG2, SEPTIN9, DNMT1, S100A11, PLK2, ZC2HC1A, HIF3A, LLGL1, PPFIA3, WDR73, ITPR1, UTP6, ERVK3-1, PIP5KL1, SSC5D, LIAT1, CEBPA, TUBB3, DUSP4, LBR, ZNF865, CACTIN, PDK4, DACT1, FAM114A1, FERMT3, SERPING1, TSPAN3, GLI1, MAML1, PBX1, PNRC1, SNX3, SLC19A1, CEP350, MSI2, MT2A, NACA, PPARGC1A, CDT1, CELSR3, TMEM120B, EIF6, CD37, MYEOV, MARCHF6, MXRA7, RPL26, NUDT4, ANO6, ZMYND8, AAAS, GSTO2, CSRP1, PRKCG, TMEM131L, STAT5A, ZNF335, PSMA2, TNFRSF1A, TAF15, ATP5IF1, RASD1, LDHA, TMCC2, CREBZF, GPI, RPP25L, OSGIN1, SPECC1, FLNB, KAT2B, RAB44, HIPK2, DECR1, BCAR1, ZFAND2A, ALG2, TSKU, KTN1, CYBRD1, CASZ1, NDUFB10, AGBL3, ERCC1, RPS24, CACNA2D1, C1orf174, SNRNP70, LEMD2, RSPH6A, PLTP, MSL3, PLCXD2, GCLC, C1orf52, RPS8, ABTB1, ACVR1B, CCND1, ISG15, RGS2, EBF2, PCDH1, ATP5F1B, CRTC2, KLF2, ABHD17A, SESN3, THAP11, GALNT18, TEX44, ZNF559-ZNF177, SPON2, B3GLCT, FOXN3, ANXA2, RHOBTB3, SLC9A5, LTA4H, HEG1, UBR4, IRS2, NFIC, MIB2, GPRC5C, FAM86B1, EIF4G3, TAOK2, NAGS, SCFD2, TRMT61A, MT1M, CAMK1, RAB22A, ARHGDIA, FBXO32, NACC2, NFIB, SLC43A2, DNAJB1, ARF5, AKAP9, EPHA2, TINAGL1, AFAP1L2, CCDC146, RPS26, SPTLC2, SLC16A2, GFOD1, FUT4, LSM14B, MKLN1, DCPS, TRIM38, ATP11A, LPP, RMND5A, DLGAP1, CTNS, CARMIL1, RPA2, LRIG3, LMAN2L, TRPM3, SMARCB1, COL12A1, DGKE, WASF2, OSGIN2, DYRK3, STK40, KANSL1, C1orf198, H3C8, NFIA, GAB1, MIDEAS, ATP1A1, CCDC97, TGFBR3, CBX7, SPATA13, SPHK2, STARD4, NODAL, H4C5, DEPDC5, CDC25A, KCTD10, EBF1, NANP, PHYH, ADGRG1, VIPR2, SDC4, TSC22D1, SAV1, DBNDD2, GALK1, IER5, ARHGEF10L, DNAJB12, HS3ST3B1, UBC, SELENOS, REX1BD, PCNX4, CASP3, TGM2, ALS2CL, FLOT1, SKI, BOK, VPS26C, S1PR3, PPP1R12B, PHC3, ABHD16B, TBC1D31, SSPN, EZH2, SLC7A6, ENKUR, FBXL5, CCNE1, HSPA1A, MAN1B1, CACNA1H, DRC8, XPO7, LAMTOR1, MIMS1, ZNF366, MTHFD1L, COPS3, ADNP, NTRK2, CAST, ACIN1, MRGPRF, SYNPO, MBTPS1, SMIM2, NOVA1, SCARF2, DUSP14, COXFA4L2, SLC12A2, BRCA2, SDCBP2, TPCN1, PTGER2, PLEKHA1, ITGB1, WNT9A, LETM1, SAFB, SAMD11, LSM4, RNF216, PLAU, RPL10A, PEDS1, SPTBN1, POLR3B, NNMT, RPL21, SOCS3, HS1BP3, HOXC8, KLHL26, STARD5, SCLT1, PCSK7, NSMF, BICD1, GIGYF2, DST, KLHL25, PDIK1L, TADA1, H4C16, LPIN3, PDLIM4, LRRFIP1, BCAS4, GLTP, CAMTA1, DDA1, CDK19, NBL1, CAMK2B, PLXNA2, IFFO1, ATG2A, RPL3, CPSF4, RGS16, RAB28, CNOT10, LNPK, RNPC3, CTR9, CDK14, NOL3, FKBP5, NFKBIL1, MACF1, CMTM3, GFRA1, ZNF407, XRCC3, SPINT2, POR, CFD, TNFRSF12A, WBP1L, PLPP3, MYL3, S100A2, EXOC3L4, MT1X, PRKAG2, GUCY1A1, SRSF10, NFKBIE, LRMDA, STX4, CORO6, RFFL, SYP, SLC39A14, HBEGF, PRRC2B, VGLL4, CEP83, PSMA6, GLI4, SOX6, LARP4, SUN1, RNF152, FNDC11, PTPN1, KANSL3, PTGER4, PCGF5, GPR3, TMEM120A, PTRH1, ARHGAP20, CHRD, PKDCC, PLEKHG3, MBP, KCTD1, PTK7, EFHD1, OSBPL5, ADAMTS9, FSCN1, PIGL, FAM13A, LOXL4, GRK4, SLC16A3, SCYL1, PBLD, GLIPR2, RAB3C, TBX18, FAM156A, NUFIP1, ICAM1, NADK, TECR, TIMP3, HMGA1, ZNF302, CRADD, RERE, DNAJC10, CHIC2, FDFT1, SLC38A2, AFAP1, PPP1R14A, STAP2, DNMBP, SEPTIN8, NFATC1, GGN, SHCBP1, SPRY4, RAD51B, HSF1, ZNF438, ALDH1A2, ADAMTSL4, RHBDF2, USP46, PKM, ARGLU1, FN1, GPSM1, SPEN, H2BC11, MNT, LFNG, IRF2BP2, DDX19B, ENG, BIN1, SLIT3, EHD1, ZNF592, APC, TSC22D3, PPP3CB, MEF2C, GPRIN2, TCF7L1, PIEZO1, HORMAD2, SLC35D4, ERBB2, SLC7A2, KIF11, ARIH1, SLC17A5, ACTR2, CHIT1, NDRG1, KRT80, H3-3B, FNBP1L, THBS1, POLR3F, CPED1, ZNRF3, SPRY1, ZNF688, SUV39H2, PDLIM3, NT5C2, LDLRAD4, DYNC2I2, BRD4, RTEL1, RALGPS1, NT5DC2, NAXD, TSPYL4, CAMKK2, SLC19A2, GGA1, CREBL2, BCL7A, RHOBTB1, MAST2, MFAP4, INTS14, SLC44A1, PROCA1, RRBP1, ZNF526, SHISA5, AFTPH, KLHL27, DUSP8, NUMA1, FURIN, ZNF669, PROS1, SPCS2, RHEB, JAG1, RELT, TTLL4, SLC8A2, RAPGEF2, GNGT2, AUTS2, NOD1, GATA6, NFE2L1, CCN4, DUSP1, PRICKLE2, PLEKHA2, EDNRB, PRDM16, C1orf21, CYP1B1, MPDU1, ESAM, TJP1, RAB5A, BCL2L1, NPY1R, CMTM4, CLEC3B, SLC7A8, ICAM5, PHLDB1, S100A6, TSPAN14, FOXL1, AMN1, TBC1D12, PTGES, SOX13, NEK6, FAM53B, CNPY2, RPTOR, RBMX, COL4A1, PTPRG, ID1, MYORG, LITAF, GLUL, SLC38A9, TNRC6A, SOS1, DNAJA3, RHOB, CYFIP1, AGTRAP, ROR2, RARB, DAG1, MMP14, ITGA10, SLCO4A1, NDFIP1, DPM2, DAB2IP, ZFHX3, SLC25A18, SPHK1, GAL3ST2, DOLPP1, SKIC2, NTMT1, DAZAP2, RIN1, ZBTB4, TBC1D22A, TRHDE, ERC1, ZBTB7C, ADORA2A, LHPP, HDAC11, SCNN1A, UQCR10, HK2, SIPA1L2, B4GALT4, RIPOR3, SUMO3, COL5A1, MED16, DENND3, NECAB3, CNNM3, BATF3, IRF1, FBXO46, TARBP1, RAI1, TTBK1, PDK1, UGGT2, GAS7, CAV1, NDRG2, COL16A1, CSDC2, IGFBP3, SEMA4A, SLC43A1, LIN37, LRRC32, EPAS1, BCL2, TENM3, ZBTB38, CCDC89, MED22, ZFAND5, SEMA4B, NGFR, FZR1, LOXL1, NQO2, NME1-NME2, IGF2BP2, TMEM231, SMAD7, DDIT4, ECT2, PHLDA2, RAB20, IGFBP6, UNC5B, SUN2, DNAJC13, PLGLB1, TMEM158, PIM1, KBTBD8, CTBP2, PCDHGC3, ITPKB, GOLGA1, PLEKHM2, MAN1A2, CCL2, TACC1, IFFO2, HOOK2, EPC1, SH3GL1, UBL3, CSRP2, ERICH1, FIGN, AEBP1, SLC2A9, SLC25A22, HOXC4, ZNF785, UBA7, NET1, ARF1, TMEM51, MAN2A1, AOPEP, IFT27, CTH, BTRC, ID3, EAF2, TMEM131, POMP, RCN2, TRIOBP, MARCHF3, VAC14, PHF21B, ZSWIM6, CCDC61, ZBTB46, PIGA, LIMK1, MICAL2, BRWD3, VIPAS39, PSMD11, EEF2K, BYSL, BTBD6, IL15RA, CPNE1, FADS2, SFXN3, RPS20, CTDSP2, CREM, CNTROB, RAPGEF3, HSF4, KDM2B, SLC7A5, ANKS3, MAN1C1, FNIP2, RUNX1T1, CCNH, GDF11, ARPC5, EPS8L1, TGFB1I1, CFDP1, MAN2A2, SMIM3, NTHL1, RUMY2, ETS1, HSD17B8, BTG2, ADK, ACVRL1, SRGAP1, GOLPH3L, C19orf81, SLC9A8, CYP27C1, DHX15, PCGF3, FJX1, NFIX, PRDX2, CRY2, SPCS3, TBX3, GPD2, LIX1L, TNS3, IGFBP4, NDUFAF6, AMOTL2, CPEB3, COL15A1, MCUR1, SERPINF1, USF1, SLC22A11, RIOK3

Column: 41467_2022_34255_MOESM13_ESM.xlsx-PT1-gene
Caption: Transcription factor activity was estimated using the integrated snATAC-seq dataset and chromVAR v1.**10**  Supplementary Data 10
Genes (300): POU1F1, SP3, MEIS1, HOXD12, NKX6-1, IRF7, MAFG, EVX2, ELK4, NEUROD1, GBX2, FOXO4, LHX2, HESX1, TCF7L1, NR2F1, PRDM1, HSF2, SRY, UNCX, FOXP3, ELF5, HOXB13, IRF1, GSX1, E2F2, BARHL2, RUNX3, TP53, EGR4, NR2C2, NR4A2, ZBTB33, ELK1, HMBOX1, HSF1, YY1, FOXO3, NFYA, ZBTB7C, ZNF740, BHLHE22, SMAD3, EGR3, LBX2, CREB1, RUNX2, FOSL1, ZNF143, MNX1, HES7, IRF4, PAX4, ETV4, BATF3, SRF, SPIB, KLF14, ZBTB7A, PITX3, VENTX, JDP2, POU3F1, MSX2, CENPB, NR3C2, SOX15, MEF2C, ELK3, REST, FOXK1, ELF3, PKNOX2, MNT, ELF4, FOXP1, NFATC2, KLF13, POU6F1, IRF9, GLIS1, SHOX, MZF1, PAX5, MEF2A, SREBF1, FOXD1, ETV1, MSX1, RORA, TWIST1, MAFF, BHLHE23, E2F3, LHX9, ATF7, GSC, PAX3, HOXD11, TFCP2, VSX1, FOXC1, CDX1, FOXD2, OLIG1, IRF8, ERF, HEY2, GSX2, MYC, ZIC3, MYCN, ESRRA, GABPA, TEAD1, TFAP2A, EMX1, TFAP2C, ESR1, ID4, TCF7L2, SOX21, GATA5, FOXK2, HOXA2, E2F8, CEBPA, EHF, RFX2, E2F4, SPDEF, XBP1, PHOX2A, ETV3, POU2F1, TEAD4, RREB1, USF2, OTX2, LEF1, CTCF, POU3F2, RFX4, RXRB, GATA6, HNF1B, RAX, RXRG, RORC, RFX5, GATA3, TEAD2, NFIX, SIX1, HEY1, TEAD3, HOXC11, NHLH1, POU2F2, NOTO, RBPJ, HOXA10, NKX6-2, SP2, HOXC10, SPI1, HES5, MEF2B, RELA, FOS, FOSL2, ZBTB18, PAX9, MEOX2, BARX1, SP8, PRRX1, BCL6B, ESX1, SP1, ZNF410, NRF1, TP63, RFX3, NFKB1, STAT1, FLI1, VAX2, RARA, NFYB, CUX1, FOXF2, KLF5, NFATC3, HNF4G, EGR1, AR, GRHL2, NFE2, BSX, FOXP2, POU6F2, SOX10, TBX1, FOXH1, TFAP4, CEBPB, HNF4A, CEBPD, CEBPE, HOXB2, CREB3, TFDP1, POU5F1B, DUX4, PBX3, IRF2, RAX2, VSX2, SOX4, FOXG1, TGIF1, PKNOX1, MAFK, ZIC4, E2F6, ESRRB, NR3C1, FOXO6, MEOX1, IRF3, ETV5, MEF2D, HOXA13, TGIF2, STAT3, SIX2, MIXL1, LBX1, FOXA1, TCF4, ELF1, HNF1A, JUND, TBX20, NEUROG2, HIC2, FOXB1, FOXL1, EN1, GMEB2, POU3F4, ETV6, CTCFL, PDX1, THAP1, E2F7, HOXD13, ETV2, EGR2, CDX2, POU5F1, ISX, EN2, HOXC12, POU3F3, NRL, ISL2, RELB, IRF5, YY2, KLF9, MYBL2, ERG, CEBPG, FOXI1, ZNF354C, JUNB, ETS1, NR4A1, SP4, GBX1, CLOCK, FEV, VDR, SPIC, RHOXF1, LMX1A, ALX3, PROP1, FOXC2, TBX4, E2F1, REL, KLF16, GSC2, GRHL1, NR2F2, DLX6, HOXC13

Column: 41467_2022_34255_MOESM13_ESM.xlsx-PT2-gene
Caption: Transcription factor activity was estimated using the integrated snATAC-seq dataset and chromVAR v1.**10**  Supplementary Data 10
Genes (290): MNT, SP3, NOTO, EGR1, VSX1, BARHL2, EVX2, VDR, SPIB, GSX2, MXI1, RFX4, VAX1, ETV2, ZNF354C, PRRX1, TEAD4, ID4, KLF5, PRDM1, ATF7, ESR1, PKNOX2, ZNF410, FLI1, SP4, IRF1, FEV, TP53, POU3F3, MEF2C, POU3F2, GCM1, IRF4, YY2, RUNX3, SP2, FIGLA, EN1, HEY1, HNF1A, PBX3, ESR2, HOXA5, HOXD13, MEF2D, TBX4, CDX1, REL, EGR3, RFX2, PROP1, NR4A2, ELF3, SIX2, MGA, FOXD1, BATF3, ESRRB, PAX3, MTF1, SOX21, SOX10, TBX21, SPI1, HNF4A, VSX2, FOSL2, NRF1, MSX2, HOXB3, FOXG1, POU5F1B, MAFK, BACH2, POU5F1, E2F1, TEAD3, HSF1, OTX1, HOXA13, LHX2, MLXIPL, SP1, CREB1, VAX2, POU2F1, CDX2, DLX6, SPIC, MEOX1, NFATC2, PKNOX1, E2F7, HNF1B, HOXA2, IRF5, FOXO3, MZF1, FOXK1, TEAD2, STAT1, SHOX, TGIF1, EOMES, NFKB1, MNX1, PAX1, NFIA, LBX1, HESX1, TBX1, GBX1, GATA2, ELF5, RARA, GBX2, REST, LEF1, ZBTB33, CLOCK, ELK4, RFX3, TCF7L2, E2F6, FOXO4, HOXB13, JUND, IRF3, FOXO6, EGR2, MEOX2, HOXC12, THAP1, E2F2, HOXC10, GATA3, VENTX, SOX4, ALX3, FOXL1, NFE2, ZBTB7C, TBX5, MEF2B, UNCX, SREBF2, ZNF143, EVX1, TBR1, YY1, ETS1, BHLHE22, RAX, USF2, ZNF740, PHOX2A, MEIS3, ONECUT1, POU6F1, ERG, LHX9, FOXP2, BCL6B, NR2C2, RXRB, ZNF263, NEUROD1, CTCFL, TFDP1, POU4F2, EGR4, GRHL2, EMX1, ZBTB7B, FOS, SREBF1, TBX2, JUNB, BSX, FOXK2, USF1, FOXF2, RBPJ, LBX2, HOXB2, FOXH1, NFIX, NFIC, CEBPD, LMX1A, ETV6, ERF, MYBL2, TEAD1, TCF4, IRF2, ZBTB7A, TGIF2, RUNX2, ESX1, NFATC3, GCM2, E2F8, HOXC11, POU1F1, E2F4, SRY, RAX2, MAX, POU2F2, PBX1, MAFF, HOXC13, PAX5, MIXL1, LHX6, PDX1, RREB1, HES5, HOXD12, ONECUT3, IRF8, HEY2, POU4F3, HNF4G, NRL, ESRRA, MEF2A, PAX4, NFYA, FOSL1, CEBPB, NKX6-1, PAX9, HOXA10, FOXD2, DUXA, TFCP2, SRF, TFE3, MYC, POU3F1, ELF4, ISL2, ELF1, CUX2, RFX5, OLIG1, IRF9, TBX15, HES7, KLF16, NR2F2, NKX6-2, GSX1, RORA, ELK1, PAX7, FOXI1, NR3C1, GRHL1, JDP2, BARX1, FOXP1, RELB, EN2, CUX1, E2F3, HOXD11, HIC2, EHF, IRF7, ISX, POU6F2, POU4F1, NR2F1, LMX1B, RXRG, MYBL1, MYCN, TCF7L1, EMX2, MSX1, RELA, SIX1, POU3F4, FOXP3, SP8, ZNF282

Column: 41467_2022_34255_MOESM13_ESM.xlsx-PT3-gene
Caption: Transcription factor activity was estimated using the integrated snATAC-seq dataset and chromVAR v1.**10**  Supplementary Data 10
Genes (170): ETV3, ZNF384, HES7, ZIC4, MYF6, MNX1, NR3C1, PAX5, YY2, HOXA10, ZIC1, RAX, GSX1, BATF3, LHX2, CDX1, RELB, EOMES, MAFF, NFIA, MYB, JDP2, BCL6B, LMX1A, PRDM1, FOXP1, RXRG, POU3F4, IRF4, JUN, ZBED1, HOXD13, MEF2A, ELF1, HOXB13, HNF1A, CREB1, TBX21, POU3F3, POU3F2, UNCX, ETV4, PAX9, CTCFL, IRF9, JUND, RFX2, GBX1, NR4A1, SPIC, E2F6, GRHL2, VDR, PKNOX1, STAT1, EN2, GSX2, YY1, IRF1, EVX2, OLIG3, TP63, VSX2, NKX6-2, FOXC2, ELK4, IRF2, FEV, IRF8, FOSL2, IRF7, LMX1B, BARX1, SHOX, NFE2, HES5, HEY2, ATF7, FOXC1, MEOX1, TCF7L2, JUNB, PRRX1, MIXL1, STAT3, AR, RAX2, OLIG1, REL, ZNF143, ZIC3, SPI1, NFKB2, NFIX, ELK1, LHX6, SREBF2, POU1F1, LHX9, ATF4, PDX1, ESR2, NFATC3, EBF1, TBX1, PAX4, ETV5, ALX3, FOS, TEAD2, GBX2, POU3F1, NR3C2, TFAP2A, CEBPB, SREBF1, TFCP2, HNF4G, ESX1, CDX2, SPIB, RFX4, ZSCAN4, VSX1, ELF5, TEAD1, ELK3, NR4A2, ETV1, HOXA2, PHOX2A, RFX5, HNF4A, RELA, TEAD3, POU2F1, OLIG2, PPARG, EHF, IRF3, LBX2, RFX3, NFYA, NFATC2, NFE2L2, ESRRA, BACH2, ISL2, POU5F1B, SOX10, PKNOX2, NFKB1, RORA, HNF1B, ISX, BHLHE22, FOSL1, NFYB, NFIC, NR2F2, PAX1, GRHL1, TEAD4, EMX2, ESRRB, HOXA13, NR2F1, BHLHE23, CTCF, PBX3

Column: 41467_2022_34255_MOESM13_ESM.xlsx-PEC_PODO-gene
Caption: Transcription factor activity was estimated using the integrated snATAC-seq dataset and chromVAR v1.**10**  Supplementary Data 10
Genes (301): GABPA, NFIX, SOX9, ELK4, IRF8, HSF2, NR2F1, MNX1, EHF, POU6F2, EBF1, TFAP4, MEF2D, TBX5, VSX2, ETV3, NKX2-3, GCM1, ZEB1, OLIG1, NFIC, TEAD2, JUN, HOXB13, HOXB3, IRF4, TBX2, PITX3, NFYA, HINFP, NR3C2, ZNF263, ERF, LHX2, ETV1, PAX1, NEUROD2, HOXB2, OLIG2, TBX20, CEBPD, MEF2A, MEF2B, TBX21, KLF4, NOTO, PAX5, ATF4, ZNF143, EVX1, FLI1, LBX1, TCF7L1, MYF6, RFX2, EGR3, SP1, JUNB, MEIS3, CEBPB, PBX2, GBX2, DUXA, FEV, RORB, POU3F3, YY2, ESR2, HEY2, FOSL2, MAX, MXI1, PAX3, RELB, GATA6, TFAP2C, SHOX, TFEC, RUNX2, REST, POU1F1, POU4F2, MIXL1, GLIS3, USF1, PPARG, CEBPA, EMX1, BACH2, RELA, PAX9, ELF1, SPIB, IRF9, POU4F3, MGA, VAX2, PKNOX1, SRF, JUND, BATF3, POU3F4, TP63, SCRT2, FOXF2, SREBF2, POU5F1, NRF1, MTF1, TP73, ASCL1, HOXA2, FIGLA, HES7, RAX, SOX10, RXRB, ELF4, EGR1, NFE2L2, NKX2-8, BHLHE23, NR1H4, GSC2, PKNOX2, DUX4, HMBOX1, USF2, FOXC1, STAT1, BHLHE40, ETV5, TFAP2B, TBXT, HES5, ESR1, VSX1, PAX7, EGR4, OLIG3, MNT, TCF3, NFIA, PDX1, RFX5, TP53, NR3C1, E2F1, GRHL1, HEY1, SP2, XBP1, BHLHE41, NKX6-1, RORA, FOXC2, VDR, SOX15, E2F6, ESRRA, TEAD1, ZSCAN4, ETV4, KLF5, LEF1, MAFG, TBX15, HNF1A, KLF13, HSF1, NFATC3, MAFK, E2F8, BHLHE22, HESX1, NEUROD1, GSX1, POU6F1, SIX2, MEOX1, IRF3, LMX1B, TCF7L2, GMEB2, FOS, SP4, SPI1, ZBTB18, OTX2, HNF4G, FOXA1, VAX1, NEUROG2, MITF, ZNF354C, SPIC, FOSL1, FOXL1, TGIF1, SOX13, IRF1, NFKB1, E2F4, HIC2, JDP2, TWIST1, GBX1, LHX6, ESRRB, MYC, RORC, AR, TBX4, POU4F1, RARA, ELF5, CREB1, PAX4, ERG, TBR1, RFX3, MSC, NFKB2, ETV2, FOXP2, TCF4, ATF7, PRDM1, MLX, NRL, POU5F1B, POU2F2, NR2F2, IRF7, EMX2, CEBPG, TBX1, GLIS2, TFE3, SIX1, SNAI2, TFEB, SP3, IRF5, FOXP1, HIF1A, CUX1, ETV6, MYB, EOMES, ELF3, ID4, NR4A1, HNF1B, ESX1, ELK1, CEBPE, TEAD3, RXRG, ZBTB33, POU3F1, TFDP1, SREBF1, NR2C2, KLF14, GRHL2, MYCN, REL, IRF2, BARX1, TEAD4, ZBTB7A, TGIF2, NR4A2, TFCP2, NHLH1, CLOCK, HNF4A, SPDEF, NFE2, SCRT1, E2F7, ELK3, RHOXF1, THAP1, SP8, GCM2, UNCX, POU2F1, EVX2, PBX3, POU3F2, GSC, ETS1, EGR2, MLXIPL, KLF16, TFAP2A, RFX4, GSX2, SMAD3
